Gene lists read by software from the paper's tables and supplementary files (Rummagene). Names were converted to human gene symbols, whatever the organism studied; row order is not kept.

Genes (905): AAK1 ABCA1 ABHD11 ABHD14B ABHD5 ABL2 ABLIM3 ABR ACAA1 ACLY ACOT9 ACOX3 ACSL1 ACTR1A ACTR2 ACTR3 ADAM19 ADAR ADGRA3 ADGRB2 ADIPOR1 ADPGK ADRM1 AHCYL1 AHNAK2 AHR AKAP13 ALAS1 AMMECR1 AMOTL2 ANKRD17 ANKRD39 ANXA11 ANXA3 AP1B1 AP1M2 AP1S1 AP2A1 AP3D1 AP4E1 AP5B1 APOBEC3C AQP3 ARB2A AREG ARFGAP2 ARFGAP3 ARHGAP18 ARHGAP32 ARHGEF17 ARHGEF35 ARHGEF5 ARIH1 ARL8B ARPC3 ARRDC1 ARSI ASAP2 ATF3 ATF4 ATF6B ATF7 ATG13 ATOSB ATP13A2 ATP1A1 ATP6V1B2 ATP6V1E1 ATXN7L3 B4GALT5 B4GALT7 BAIAP2L1 BANP BARX2 BBX BCAS4 BCL9L BCS1L BFAR BIRC2 BIRC7 BLTP2 BMPR2 BOK BRI3 BTBD10 BTG2 C1GALT1 C1orf210 C1orf50 C5orf24 C6orf89 CAMK2D CAMK4 CAP1 CAPG CAPN1 CAPN2 CAPN7 CAPNS1 CAV2 CAVIN1 CBX6 CCDC127 CCDC148 CCDC186 CCDC82 CCM2 CCNC CCZ1 CD151 CD276 CD2AP CD44 CD68 CD82 CD9 CDC16 CDC37L1 CDC42EP1 CDC42SE1 CDC50A CDCA7 CDCP1 CDH1 CDH13 CDH3 CDH8 CDK12 CDK7 CDKL3 CDKN2A CDKN2B CEBPB CEBPG CELF1 CEP170B CEP250 CERS2 CHD2 CHML CHMP3 CHMP4A CHPF CHPF2 CHST11 CHSY1 CITED4 CKLF CLCN3 CLDN1 CLDN12 CLDN4 CLDN6 CLDN7 CLIC4 CLINT1 CLPP CLTB CLUH CMPK1 CMTM6 CNKSR1 CNN2 CNOT12 CNOT6L COG6 COL17A1 COL5A1 COLGALT1 COMT CORO1B CREG1 CRLF1 CROT CSNK1D CTNNBIP1 CTNND1 CTSZ CYP24A1 CYTH1 CYTH2 DALRD3 DAZAP2 DCAF12 DCAF6 DCBLD1 DCTN6 DDA1 DDX52 DEGS1 DELE1 DGKH DHX16 DHX33 DIAPH1 DIP2B DIP2C DKK3 DMKN DMWD DNAJB1 DNAJB14 DNAJB9 DNMT3B DNTTIP2 DOCK7 DOK4 DPH3 DPP7 DPP8 DSC2 DSC3 DSG2 DUSP10 DUSP14 DUSP5 DYSF E2F7 ECE1 EDEM1 EFCAB14 EFNA1 EHBP1 EHD2 EHD4 EIF2AK4 ELF1 ELOVL1 EMP1 ENDOD1 ENDOG ENTPD4 ENTPD5 EPC1 EPCAM EPRS1 EPS8L2 ERBIN ERF ERLIN2 ERO1A ESPN ESRP1 ESYT1 ETHE1 EVA1A EVI5 EXOC5 EXPH5 F11R F12 F2R F2RL1 F3 FAM174A FAM174C FAM222B FAM234A FAM89B FANK1 FASTK FAT1 FBH1 FBXL12 FBXO21 FBXO46 FCF1 FCHO1 FDFT1 FEM1A FEM1C FERMT1 FGD4 FHL2 FILIP1L FKBP11 FKBP9 FLNB FMNL2 FMNL3 FOSB FOSL1 FOSL2 FOXO3 G0S2 GABARAPL1 GAL GALE GALNT1 GALNT10 GALNT2 GALNT3 GALNT7 GAPDH GAR1 GATA3 GCNT1 GFOD1 GFPT1 GGNBP2 GLIPR1 GLMP GMPPA GMPPB GNPTAB GOLM2 GOPC GPBP1L1 GPC1 GPC4 GPC6 GPR108 GPR157 GPR87 GPRC5A GRAMD2B GRB10 GRINA GRN GRSF1 GSDME GSKIP HAS3 HAX1 HDIP1 HEATR5A HEATR5B HEXB HIP1R HIPK3 HMGXB3 HNRNPA1 HSPG2 HTATIP2 HYOU1 IBTK ICMT IFNAR2 IFNGR2 IGF1R IGSF3 IL11 IL20RA IL4R IMP4 IMPDH1 INF2 INHBA INPP5D INPPL1 INTS1 IQGAP1 IQSEC2 IRAK1 IRF2 IRF6 IRS2 ITGA2 ITGA3 ITGAV ITGB4 ITGB5 ITGB6 ITGB8 ITSN2 JAG1 JUP KANK4 KATNA1 KCMF1 KCNG1 KCNJ15 KCNK1 KCNMA1 KCNN4 KCTD10 KCTD11 KCTD9 KDM4B KIAA0319L KIAA0930 KIF3B KIFC3 KIZ KLC3 KLF4 KLF5 KLF7 KLK6 KMT5B KPNA1 KREMEN2 KRT17 KRT19 KRT23 KRT7 KTN1 KYNU L1TD1 LACTB LAMA5 LAMB2 LAMB3 LAMC2 LAMP1 LAMP2 LAMTOR2 LARP1 LARP4B LAYN LBH LCOR LDHA LENG8 LEPROT LGR4 LIMS1 LMBRD1 LMF2 LMNA LNPEP LOX LOXL1 LPCAT2 LRATD2 LRIG3 LRRC1 LRRC59 LRRC8A LRRFIP1 LSM10 LSR LTAP1 LTBP1 LTBP3 LUC7L LURAP1L LYN MACF1 MACIR MAL2 MALT1 MAML3 MAN1A2 MAN2A1 MAN2B1 MAP3K20 MAP9 MAPK1 MAPK6 MAPT MBNL1 MCC MCL1 MCM9 MEAK7 MECP2 MECR MED12 MED14 MED15 MEF2A METRNL METTL22 METTL2B MFN2 MGAT1 MGAT4B MIA MIA2 MICAL2 MICALL1 MIER2 MKNK2 MMP11 MMP14 MMP7 MMP9 MPG MRGBP MRPL45 MRS2 MT-ATP6 MT-CO3 MT-ND3 MT-ND4L MT-ND5 MTLN MTMR9 MTR MTUS1 MYADM MYCBP MYH9 MYL9 MYLK MYO1C MYO1D MYOF MYORG NAGLU NAXE NCSTN NDFIP2 NDUFS1 NECTIN1 NECTIN2 NECTIN4 NET1 NF2 NFAT5 NFE2L1 NIBAN1 NIPSNAP2 NIT2 NLN NME3 NMRAL1 NMRK1 NOL4L NOP14 NOTCH1 NOX4 NPIPB2 NRBP1 NT5DC1 NUMB NUMBL OCLN OPA1 OPN3 OPTN ORAI2 ORAI3 ORMDL2 OSBPL8 P3H4 PABPC4 PACRGL PACS1 PACS2 PACSIN2 PAFAH1B2 PALLD PALS1 PAN3 PAQR4 PATJ PATL1 PCK2 PCNX1 PCNX3 PDGFA PDGFC PDLIM1 PDLIM3 PDLIM5 PERP PES1 PEX11A PFKFB4 PFKL PFKP PGAP6 PGPEP1 PHF21A PHLDA3 PHLDB1 PIK3C2G PILRB PINK1 PIP4K2C PIP5KL1 PKIB PLA2G12A PLAU PLEC PLEK2 PLEKHG3 PLOD3 PLP2 PLPP2 PLPP4 PLXDC2 PLXNA1 PLXNB2 PMEPA1 PMM2 POMGNT1 POMT2 PPCS PPL PPME1 PPP1R15A PPP1R18 PPP1R1C PPP2R3A PPP3CA PPP3CB PREP PRKAR2A PRNP PRR14L PRRC2A PRSS8 PSENEN PSME4 PTBP3 PTCD1 PTGFRN PTHLH PTK7 PTPN14 PXDC1 PXN PYGB PYGL RAB11FIP1 RAB12 RAB15 RAB21 RAB25 RAB29 RAB31 RAB38 RAB3IP RAB4A RAB5A RAB7A RAB9A RABGAP1L RAD50 RAD54L2 RALA RAMP1 RAP2B RARG RASA1 RASA2 RASSF7 RBBP8 RBCK1 RBL2 RBM12 RBM14 RBM22 RCAN3 RCOR1 RER1 RHOD RHOV RICTOR RIN2 RIN3 RIOK3 RMDN3 RNASE7 RNF11 RNF121 RNF13 RNF149 RNF187 RNF19A RNF217 RNF43 ROCK1 RPL21 RPL30 RPS27 RPS29 RPSA RRAS2 RREB1 RTCA RUNX1 RYK S100A13 S100A14 S100A16 S100A2 S100A3 S100A4 SACK1B SAMD4B SAMD8 SCD5 SCO2 SCRN3 SDC4 SDHAF2 SDK2 SEC61A1 SELENOT SELENOW SEMA3C SENP6 SERPINB2 SERPINE1 SFN SFXN3 SH3BP1 SH3D19 SH3GLB1 SH3GLB2 SH3KBP1 SH3PXD2A SH3YL1 SHB SHC4 SHQ1 SHTN1 SIAH2 SIRAL2 SLC16A3 SLC1A4 SLC20A1 SLC25A26 SLC27A2 SLC2A3 SLC2A8 SLC35B2 SLC38A10 SLC38A2 SLC39A14 SLC67A1 SLC6A8 SLC7A8 SLC8A2 SLFN5 SMAD2 SMIM8 SNAP23 SNTB2 SOX15 SP100 SP110 SPACA6 SPECC1 SPINT1 SPIRE1 SPOCD1 SPRR1B SPRYD7 SRRD SSH1 SSR1 SSU72 STARD10 STIM1 STK17A STK24 STK38L STRN STT3B STX3 STX5 STYXL1 SULF2 SUN2 SURF4 SYNGR2 SYT7 SZRD1 TACC1 TADA3 TANC2 TAX1BP3 TBC1D20 TBC1D7 TCF20 TDRD7 TEAD3 TES TEX264 TFAP2C TFG TFPI2 TGFB1 TGFB2 TGFBR3L THADA THBS2 TICAM2 TIMP2 TINAGL1 TINCR TIPARP TJP2 TM2D1 TM7SF3 TM9SF1 TMC6 TMCC3 TMED3 TMEM129 TMEM208 TMEM214 TMEM234 TMEM265 TMEM40 TMEM92 TMF1 TMTC3 TMX3 TNC TNFRSF10B TNIP2 TOB1 TOB2 TOMM70 TOP3B TOR1A TOX4 TRADD TRIB3 TRIM44 TRIP10 TRIP4 TRPM7 TSC22D4 TSPAN2 TTYH3 TULP4 TWF1 TWF2 TXLNA TXNDC15 TXNDC17 U2AF2 UBA1 UBA6 UBASH3B UBE2D1 UBE2E2 UBE2G1 UBE2H UBR1 UBTD1 UBXN6 UFM1 UGCG UGP2 USP36 USP53 VAMP3 VAMP8 VANGL1 VAPA VASP VEGFA VGF VGLL3 VGLL4 VKORC1 VPS13B VPS26A VPS26B VPS35 VPS37A VPS4B VWA1 WDR1 WDR77 WFDC2 WIPI2 WNK1 WNT5B XIAP YEATS2 YPEL2 ZBTB35 ZBTB38 ZBTB4 ZBTB46 ZBTB7A ZBTB7B ZDHHC17 ZDHHC3 ZFAND5 ZFR ZFYVE21 ZFYVE9 ZMYM2 ZMYM5 ZNF146 ZNF185 ZNF205 ZNF217 ZNF383 ZNF397 ZNF425 ZNF426 ZNF446 ZNF480 ZNF524 ZNF609 ZNF664 ZNF697 ZNF791 ZNF827 ZNF839 ZNRD2 ZSWIM6 ZSWIM9
Column: mmc5.xlsx-Keratinazing_epithelium-Unnamed_0

Genes (1260): AAK1 ABCA1 ABHD11 ABHD14B ABHD5 ABL2 ABLIM3 ABR ABRACL ACAA1 ACAT2 ACLY ACOT9 ACOX3 ACSL1 ACTB ACTN1 ACTN4 ACTR1A ACTR2 ACTR3 ADAM19 ADAR ADGRA3 ADGRB2 ADGRG1 ADIPOR1 ADPGK ADRM1 AFDN AHCYL1 AHNAK AHNAK2 AHR AKAP13 ALAS1 ALCAM AMMECR1 AMOTL1 AMOTL2 ANKRD17 ANKRD39 ANXA1 ANXA11 ANXA2 ANXA3 AP1B1 AP1M2 AP1S1 AP2A1 AP3D1 AP4E1 AP5B1 APLP2 APOBEC3C APOE AQP3 ARB2A ARCN1 AREG ARFGAP2 ARFGAP3 ARHGAP18 ARHGAP32 ARHGAP5 ARHGEF17 ARHGEF35 ARHGEF5 ARID3A ARIH1 ARL4D ARL6IP5 ARL8B ARPC1B ARPC2 ARPC3 ARPC5 ARRDC1 ARSI ASAP2 ATF3 ATF4 ATF6B ATF7 ATG13 ATOSB ATP13A2 ATP1A1 ATP1B1 ATP6V0B ATP6V0E1 ATP6V1B2 ATP6V1E1 ATP6V1G1 ATXN7L3 B4GALT5 B4GALT7 BAIAP2L1 BANP BARX2 BBX BCAS4 BCAT1 BCL11A BCL9L BCS1L BFAR BIRC2 BIRC7 BLTP2 BMP2 BMP7 BMPR2 BOK BRI3 BTBD10 BTG1 BTG2 C12orf75 C1GALT1 C1orf210 C1orf50 C5orf24 C6orf89 CALM1 CALM2 CAMK2D CAMK2N1 CAMK4 CAP1 CAPG CAPN1 CAPN2 CAPN7 CAPNS1 CAST CAV1 CAV2 CAVIN1 CBX5 CBX6 CCDC127 CCDC148 CCDC186 CCDC50 CCDC82 CCM2 CCNC CCPG1 CCZ1 CD151 CD276 CD2AP CD44 CD59 CD68 CD82 CD9 CD99 CDC16 CDC37L1 CDC42EP1 CDC42EP3 CDC42SE1 CDC50A CDCA7 CDCP1 CDH1 CDH13 CDH3 CDH8 CDK12 CDK7 CDKL3 CDKN1A CDKN2A CDKN2B CEBPB CEBPG CELF1 CENPF CEP170B CEP250 CERS2 CHD2 CHML CHMP3 CHMP4A CHPF CHPF2 CHST11 CHSY1 CIB1 CITED4 CKLF CKS1B CKS2 CLCN3 CLDN1 CLDN12 CLDN4 CLDN6 CLDN7 CLIC4 CLINT1 CLPP CLTB CLUH CMPK1 CMTM6 CNKSR1 CNN2 CNOT12 CNOT6L COG6 COL17A1 COL18A1 COL1A1 COL1A2 COL5A1 COLGALT1 COMT COMTD1 CORO1B COTL1 COX14 CPD CPE CREG1 CRLF1 CROT CSDE1 CSNK1D CSTB CTNNBIP1 CTNND1 CTSB CTSC CTSZ CTTNBP2NL CYP24A1 CYSTM1 CYTH1 CYTH2 DAAM1 DALRD3 DAZAP2 DBI DCAF12 DCAF6 DCBLD1 DCBLD2 DCTN6 DDA1 DDIT3 DDIT4 DDX52 DEGS1 DELE1 DGKH DHRS3 DHX16 DHX33 DIAPH1 DIP2B DIP2C DKK3 DMKN DMWD DNAJB1 DNAJB14 DNAJB9 DNMT3B DNTTIP2 DOCK7 DOK4 DPH3 DPP7 DPP8 DSC2 DSC3 DSG2 DSP DST DSTN DUSP10 DUSP14 DUSP5 DYNC1H1 DYSF E2F7 ECE1 EDEM1 EFCAB14 EFNA1 EFNB2 EGFR EHBP1 EHD2 EHD4 EIF1 EIF2AK4 EIF4EBP1 ELF1 ELK3 ELOVL1 EMP1 ENAH ENC1 ENDOD1 ENDOG ENTPD4 ENTPD5 EPC1 EPCAM EPRS1 EPS8L2 ERBB3 ERBIN ERF ERH ERLIN2 ERO1A ERP29 ESPN ESRP1 ESYT1 ETHE1 ETS2 EVA1A EVI5 EXOC5 EXPH5 EZR F11R F12 F2R F2RL1 F3 FABP5 FAM107B FAM114A1 FAM174A FAM174C FAM222B FAM234A FAM3C FAM89A FAM89B FANK1 FASTK FAT1 FBH1 FBLIM1 FBXL12 FBXO21 FBXO46 FCF1 FCHO1 FDFT1 FDPS FEM1A FEM1C FERMT1 FGD4 FGFBP3 FHL2 FILIP1L FKBP11 FKBP9 FLNA FLNB FMNL2 FMNL3 FN1 FOSB FOSL1 FOSL2 FOXC1 FOXO3 FOXP1 FRMD4B FRMD6 FTL FXYD5 G0S2 GABARAPL1 GADD45A GAL GALE GALNT1 GALNT10 GALNT2 GALNT3 GALNT7 GAPDH GAR1 GATA3 GATAD1 GCNT1 GFOD1 GFPT1 GGNBP2 GLIPR1 GLMP GMPPA GMPPB GNG5 GNPTAB GOLGA2 GOLGA4 GOLGB1 GOLM2 GOPC GPBP1L1 GPC1 GPC4 GPC6 GPR108 GPR157 GPR87 GPRC5A GRAMD2B GRB10 GRINA GRN GRSF1 GSDME GSKIP GSN GSTK1 H2AJ H2AZ1 H2AZ2 H3-3A HAS3 HAX1 HDIP1 HDLBP HEATR5A HEATR5B HEBP2 HERPUD1 HEXB HEY1 HIP1R HIPK3 HLA-E HMGA2 HMGB1 HMGB2 HMGCS1 HMGN2 HMGXB3 HNRNPA1 HNRNPA2B1 HNRNPA3 HNRNPH3 HNRNPU HSP90AA1 HSP90AB1 HSPD1 HSPG2 HTATIP2 HYOU1 IBTK ICMT IDI1 IDS IER3 IFI16 IFI27L2 IFNAR2 IFNGR2 IGF1R IGF2BP2 IGF2R IGFBP3 IGFBP4 IGFBP5 IGFBP6 IGFBP7 IGSF3 IL11 IL20RA IL4R IMP4 IMPDH1 INF2 INHBA INPP5D INPPL1 INTS1 IQGAP1 IQSEC2 IRAK1 IRF2 IRF6 IRS2 ITGA1 ITGA2 ITGA3 ITGA6 ITGAV ITGB1 ITGB4 ITGB5 ITGB6 ITGB8 ITPRID2 ITSN2 JAG1 JAK1 JARID2 JUN JUNB JUP KANK4 KATNA1 KCMF1 KCNG1 KCNJ15 KCNK1 KCNMA1 KCNN4 KCTD10 KCTD11 KCTD9 KDELR1 KDELR2 KDM4B KIAA0319L KIAA0930 KIF3B KIFC3 KIZ KLC1 KLC3 KLF4 KLF5 KLF6 KLF7 KLHL24 KLK6 KMT5B KPNA1 KPNB1 KREMEN2 KRT17 KRT18 KRT19 KRT23 KRT7 KRT8 KTN1 KYNU L1TD1 LACTB LAMA5 LAMB2 LAMB3 LAMC2 LAMP1 LAMP2 LAMTOR2 LARP1 LARP4B LAYN LBH LCOR LDHA LDHB LEMD1 LENG8 LEPROT LGR4 LIMA1 LIMS1 LMBRD1 LMF2 LMNA LNPEP LOX LOXL1 LOXL2 LPCAT2 LPP LRATD2 LRIG3 LRP10 LRRC1 LRRC59 LRRC8A LRRFIP1 LSM10 LSR LTAP1 LTBP1 LTBP3 LUC7L LURAP1L LYN LYPLA1 MACF1 MACIR MAD2L1 MAF MAL2 MALT1 MAML3 MAN1A2 MAN2A1 MAN2B1 MAP3K20 MAP9 MAPK1 MAPK6 MAPT MARCKSL1 MBNL1 MCC MCL1 MCM9 MCUB MDK MEAK7 MECP2 MECR MED12 MED14 MED15 MEF2A MEIS2 METRN METRNL METTL22 METTL2B MFAP2 MFGE8 MFN2 MGAT1 MGAT4B MGME1 MIA MIA2 MICAL2 MICALL1 MIER2 MIMS2 MIS18BP1 MKI67 MKNK2 MMP11 MMP14 MMP2 MMP24OS MMP7 MMP9 MPG MRC2 MRGBP MRPL45 MRS2 MT-ATP6 MT-CO3 MT-ND3 MT-ND4L MT-ND5 MTHFD2 MTLN MTMR9 MTR MTUS1 MXRA7 MYADM MYCBP MYH9 MYL12A MYL12B MYL6 MYL9 MYLK MYO1C MYO1D MYO6 MYOF MYORG NAGLU NASP NAXE NCS1 NCSTN NDE1 NDFIP2 NDUFB8 NDUFS1 NECTIN1 NECTIN2 NECTIN4 NET1 NF2 NFAT5 NFE2L1 NIBAN1 NIPSNAP2 NIT2 NKAIN4 NLN NME2 NME3 NMRAL1 NMRK1 NOL4L NOP14 NOTCH1 NOX4 NPC2 NPDC1 NPIPB2 NPM1 NRBP1 NT5DC1 NUAK1 NUCLEOLIN NUMB NUMBL OCIAD2 OCLN OPA1 OPN3 OPTN ORAI2 ORAI3 ORMDL2 OSBPL8 OST4 OSTF1 P3H4 P4HA2 PABPC1 PABPC4 PACRGL PACS1 PACS2 PACSIN2 PAFAH1B2 PALLD PALM2AKAP2 PALS1 PAN3 PAPPA PAPSS1 PAQR4 PATJ PATL1 PCDH7 PCK2 PCMTD1 PCNX1 PCNX3 PCSK1N PCYOX1 PDGFA PDGFC PDLIM1 PDLIM3 PDLIM4 PDLIM5 PDXK PERP PES1 PEX11A PFKFB4 PFKL PFKP PFN1 PGAM1 PGAP6 PGPEP1 PGRMC1 PHF21A PHLDA1 PHLDA2 PHLDA3 PHLDB1 PIK3C2G PILRB PINK1 PIP4K2C PIP5KL1 PJA2 PKIB PLA2G12A PLAT PLAU PLAUR PLD3 PLEC PLEK2 PLEKHG3 PLK2 PLK3 PLOD3 PLP2 PLPP2 PLPP4 PLS3 PLXDC2 PLXNA1 PLXNB2 PMAIP1 PMEPA1 PMM2 PNRC1 POLD4 POMGNT1 POMT2 PON2 PPCS PPFIBP1 PPIA PPIC PPL PPME1 PPP1CB PPP1R14A PPP1R14B PPP1R14C PPP1R15A PPP1R18 PPP1R1C PPP2R3A PPP3CA PPP3CB PREP PRICKLE1 PRKAR2A PRNP PRR14L PRRC2A PRSS23 PRSS8 PSAP PSENEN PSIP1 PSME4 PTBP3 PTCD1 PTGFRN PTHLH PTK7 PTMA PTMS PTN PTPN14 PTPRF PTS PXDC1 PXDN PXN PYGB PYGL RAB11FIP1 RAB12 RAB15 RAB21 RAB25 RAB29 RAB31 RAB38 RAB3IP RAB4A RAB5A RAB7A RAB9A RABGAP1L RAD50 RAD54L2 RALA RAMP1 RAN RANBP1 RAP2B RARG RASA1 RASA2 RASSF7 RBBP8 RBCK1 RBL2 RBM12 RBM14 RBM22 RBMS1 RBP1 RBPMS RC3H2 RCAN3 RCOR1 REEP5 RER1 RHOC RHOD RHOV RICTOR RIN2 RIN3 RIOK3 RMDN3 RNASE7 RND3 RNF11 RNF121 RNF13 RNF149 RNF187 RNF19A RNF217 RNF43 ROBO1 ROCK1 RPL10A RPL19 RPL21 RPL23A RPL3 RPL30 RPL39 RPL6 RPS16 RPS2 RPS23 RPS24 RPS27 RPS29 RPS6 RPS8 RPS9 RPSA RRAS RRAS2 RREB1 RTCA RTL8C RUNX1 RYK S100A10 S100A11 S100A13 S100A14 S100A16 S100A2 S100A3 S100A4 SACK1B SAMD4B SAMD8 SAT1 SCD5 SCO2 SCRN3 SDC4 SDHAF2 SDK2 SEC61A1 SEC61G SELENOS SELENOT SELENOW SEMA3C SENP6 SEPTIN11 SERPINB2 SERPINB6 SERPINE1 SERPINE2 SERPINH1 SET SFN SFXN3 SH3BGRL3 SH3BP1 SH3D19 SH3GLB1 SH3GLB2 SH3KBP1 SH3PXD2A SH3YL1 SHB SHC4 SHQ1 SHTN1 SIAH2 SIRAL2 SKIL SLC16A3 SLC1A4 SLC20A1 SLC25A26 SLC25A4 SLC27A2 SLC2A1 SLC2A3 SLC2A8 SLC35B2 SLC35D2 SLC38A10 SLC38A2 SLC39A14 SLC67A1 SLC6A8 SLC7A8 SLC8A2 SLFN5 SMAD2 SMC3 SMIM8 SNAP23 SNRPB SNRPE SNRPF SNTB2 SOX15 SOX4 SOX9 SP100 SP110 SPACA6 SPARC SPATS2L SPECC1 SPINT1 SPINT2 SPIRE1 SPOCD1 SPRED1 SPRR1B SPRYD7 SPTBN1 SQLE SQSTM1 SRP9 SRRD SRSF3 SSH1 SSR1 SSU72 STARD10 STIM1 STK17A STK24 STK38L STMN1 STRA6 STRN STT3B STX3 STX5 STYXL1 SULF2 SUMO2 SUN2 SURF4 SVIL SYNGR2 SYT1 SYT7 SZRD1 TACC1 TADA3 TAGLN TAGLN2 TANC2 TAX1BP3 TBC1D20 TBC1D7 TCF20 TDRD7 TEAD3 TECR TES TEX264 TFAP2A TFAP2C TFG TFPI2 TGFB1 TGFB1I1 TGFB2 TGFBR3L TGIF1 THADA THBS2 TICAM2 TIMP2 TINAGL1 TINCR TIPARP TJP2 TM2D1 TM7SF3 TM9SF1 TM9SF3 TMC6 TMCC3 TMED3 TMEM129 TMEM132A TMEM208 TMEM214 TMEM234 TMEM265 TMEM40 TMEM92 TMF1 TMOD3 TMPO TMSB10 TMSB15A TMSB4X TMTC3 TMX3 TNC TNFRSF10B TNFRSF12A TNFRSF21 TNIP2 TOB1 TOB2 TOMM70 TOP2A TOP3B TOR1A TOX4 TPD52L1 TPM1 TPM2 TPT1 TRADD TRIB3 TRIM44 TRIOBP TRIP10 TRIP4 TRPM7 TSC22D4 TSPAN13 TSPAN14 TSPAN2 TSPAN5 TSTD1 TTYH3 TUBA1A TUBA1B TUBB TULP4 TUSC3 TWF1 TWF2 TXLNA TXN TXNDC15 TXNDC17 U2AF2 UBA1 UBA6 UBASH3B UBE2C UBE2D1 UBE2E2 UBE2G1 UBE2H UBR1 UBTD1 UBXN6 UFM1 UGCG UGP2 UPP1 UQCRC1 UQCRQ USP36 USP53 VAMP3 VAMP8 VANGL1 VAPA VASP VCAN VCL VEGFA VGF VGLL3 VGLL4 VIM VKORC1 VMP1 VPS13B VPS26A VPS26B VPS35 VPS37A VPS4B VWA1 WARS1 WDR1 WDR77 WFDC2 WIPI2 WNK1 WNT5B WWTR1 XBP1 XIAP XPNPEP1 YBX3 YEATS2 YIPF3 YPEL2 YPEL5 YWHAZ ZBTB35 ZBTB38 ZBTB4 ZBTB46 ZBTB7A ZBTB7B ZDHHC17 ZDHHC3 ZFAND5 ZFP36L1 ZFR ZFYVE21 ZFYVE9 ZMYM2 ZMYM5 ZNF146 ZNF185 ZNF205 ZNF217 ZNF383 ZNF385A ZNF397 ZNF425 ZNF426 ZNF446 ZNF480 ZNF503 ZNF524 ZNF609 ZNF664 ZNF697 ZNF706 ZNF791 ZNF827 ZNF839 ZNRD2 ZSWIM6 ZSWIM9 ZYX
Column: mmc5.xlsx-Keratinazing_epithelium-Gene

Genes (272): ABCA5 ABL2 ABLIM1 ACBD5 AGAP1 AHI1 AMD1 AMPH ARHGAP26 ARID5B ASH1L ATF7IP ATP8A1 BCAS2 BRMS1L C12orf43 C1QTNF4 C2orf80 CA10 CACNG8 CADM2 CASD1 CCDC112 CCND2 CDK2AP1 CELF5 CEP126 CEP15 CFAP97 CFDP1 CHCHD10 CLTB COMMD6 COPRS CPLX2 CRHBP CST3 CTNND2 CUTA CYRIA CYSTM1 DCC DENND10 DIRAS2 DNAJB6 DNAJC8 DOK6 DPYSL3 DRAP1 DRAXIN DSEL DTNBP1 DTX4 DUSP4 DUT EEF1A1 EEF1D EEF1G EIF3K ELAVL4 EML6 FADS1 FAT3 FBXO32 FGF12 GALNT1 GET1 GFRA2 GNPTAB GPM6A GPR162 GRIA1 GRIA3 GRK4 GUCA1C H2AZ1 HK1 HMGA1 HMGCR HOXA5 HOXB6 HOXC10 HPCAL4 HSPH1 IER2 IFI27L2 IGFBP5 IGFBPL1 ISOC1 KCNK12 KCTD16 KHDRBS3 KLF12 LDB2 LGALSL LIN7B LRCH2 LRRC49 LRRN1 LRRN3 LYPD1 MAB21L2 MAGEH1 MAP6 MAPRE3 MDM2 MEAF6 METTL5 MLF1 MMD MORF4L1 MPHOSPH8 MPPED2 MSI2 MSMO1 MXI1 NASP NCALD NCOA7 NLGN1 NREP NSFL1C NT5C2 NTRK2 NUB1 NYAP2 OAT OLFM2 OPTN PACSIN2 PAK3 PARP1 PCDH17 PCDH7 PCDH9 PCSK2 PGRMC1 PITHD1 PITPNC1 PLPP4 PLXNC1 PNMA2 PPAT PPM1K PPP1R14C PPP1R1A PPP2R2B PPP2R2C PRKCB PSD3 PTPRD PUS7L QDPR RAB2A RAB3C RAN RASSF8 RBMS1 RBMS3 RCN1 REV1 RGS9 RHOBTB3 RNMT RPL10 RPL10A RPL11 RPL12 RPL13 RPL13A RPL17 RPL18A RPL19 RPL22 RPL23A RPL26 RPL27 RPL28 RPL29 RPL3 RPL30 RPL32 RPL36 RPL36A RPL37A RPL39 RPL41 RPL5 RPL6 RPL7 RPL7A RPL8 RPL9 RPLP1 RPLP2 RPS11 RPS12 RPS13 RPS14 RPS15 RPS15A RPS17 RPS18 RPS19 RPS2 RPS21 RPS23 RPS24 RPS27 RPS27A RPS28 RPS29 RPS3 RPS3A RPS4X RPS5 RPS6 RPS7 RPS9 RTF1 SCD5 SCN3B SERPINE2 SH3GL2 SIPA1L2 SLC1A6 SLC24A3 SLC38A2 SLC4A7 SNAP91 SNCA SOCS4 SOS1 SPOCK1 SRPK2 SRRM2 SSTR2 ST6GAL2 ST8SIA3 STAC STMP1 SUB1 SUMO3 SYT1 TCEAL4 TENM4 TES TLE4 TMED3 TMEM14A TMEM205 TMEM65 TMOD3 TMX4 TPD52 TPM4 TPT1 TRIB2 TRIM67 TSC22D1 UBE2T UBE2V2 UBL3 VPS13C VPS50 WDR37 WNK3 YWHAQ ZHX1 ZMYM2 ZMYND8 ZNF608
Column: mmc6.xlsx-Iα-Unnamed_0

Genes (478): ABCA5 ABL2 ABLIM1 ACBD5 ADCY2 ADCYAP1 AGAP1 AHI1 ALCAM AMD1 AMPH ANXA2 ANXA5 AP1S2 ARHGAP24 ARHGAP26 ARHGAP28 ARID5B ASH1L ATF7IP ATP1B1 ATP2B4 ATP8A1 B2M B3GALT2 BCAS2 BEX1 BLCAP BMP7 BNC2 BRMS1L BTBD3 C12orf43 C1QTNF4 C2orf80 CA10 CACNG8 CADM2 CADPS CALB1 CAMK2N1 CAP2 CARTPT CASD1 CCDC112 CCND2 CD24 CDH8 CDK2AP1 CDKN1C CELF2 CELF4 CELF5 CEP126 CEP15 CFAP97 CFDP1 CHCHD10 CHMP2B CHRM2 CLIC1 CLTB CNTN4 CNTN5 CNTNAP2 COMMD6 COPRS CPLX2 CPNE3 CRABP1 CRHBP CSRNP3 CST3 CTNND2 CUTA CXXC5 CYRIA CYSTM1 DCBLD2 DCC DCLK1 DENND10 DIRAS2 DLK1 DNAJB6 DNAJC8 DNER DOK5 DOK6 DPYSL3 DRAP1 DRAXIN DSEL DTNBP1 DTX4 DUSP4 DUT EBF3 ECEL1 EDIL3 EEF1A1 EEF1D EEF1G EFNA5 EID1 EIF3K ELAVL2 ELAVL4 ELMOD1 EML6 ENC1 EPHA4 EPHB1 EPS8 ETV1 EZR FADS1 FAM107B FAM184A FAM89A FAT3 FBXO32 FDPS FGF12 FGF13 FGFBP3 FNBP1L FSTL5 GALNT1 GET1 GFRA2 GLCCI1 GLRA2 GLRA3 GNG3 GNG4 GNG5 GNPTAB GOLIM4 GPM6A GPR162 GRIA1 GRIA2 GRIA3 GRIA4 GRID2 GRIN2B GRK4 GUCA1C H2AZ1 H3-3A H3-3B HEBP2 HK1 HMGA1 HMGCR HMGCS1 HMGN2 HOXA5 HOXB3 HOXB6 HOXB9 HOXC10 HOXC6 HOXC8 HOXC9 HPCAL4 HSPH1 ID2 ID3 ID4 IER2 IER5L IFI27L2 IFI6 IGFBP5 IGFBPL1 ISOC1 ITGB1 KCNJ6 KCNK12 KCTD16 KHDRBS3 KITLG KLF12 LAPTM4B LDB2 LGALSL LGI2 LHX9 LIN7B LIX1 LMO4 LRCH2 LRRC49 LRRN1 LRRN3 LUZP2 LYPD1 MAB21L1 MAB21L2 MAGEH1 MAP1LC3A MAP6 MAPRE3 MARCKS MDK MDM2 MEAF6 MEIS2 METTL5 MGP MLF1 MMD MORF4L1 MPHOSPH8 MPPED2 MSI2 MSMO1 MXI1 NASP NBEA NCALD NCOA7 NDNF NDST4 NEFM NFIA NLGN1 NR2F1 NR2F2 NR3C1 NREP NRG1 NRXN2 NRXN3 NSFL1C NT5C2 NTM NTNG1 NTRK2 NTRK3 NUB1 NYAP2 OAT OCIAD2 OLFM1 OLFM2 OLFM3 ONECUT1 ONECUT2 OPTN P2RX3 PACSIN2 PAK3 PALM2AKAP2 PAM PAPPA2 PARP1 PBX1 PBX3 PCDH11X PCDH17 PCDH7 PCDH9 PCP4 PCSK2 PDLIM1 PDZRN4 PGM2L1 PGRMC1 PIK3R1 PITHD1 PITPNC1 PKIB PKNOX1 PLPP4 PLS3 PLXNA2 PLXNA4 PLXNC1 PNMA2 POSTN POU2F2 POU3F2 POU4F1 POU6F2 PPAT PPM1K PPP1R14B PPP1R14C PPP1R1A PPP2R2B PPP2R2C PRKCB PRKG1 PRPH PRXL2A PSD3 PTPRD PTPRO PUS7L QDPR RAB2A RAB31 RAB3C RALYL RAN RASSF8 RBMS1 RBMS3 RBP1 RCAN2 RCN1 RELN REV1 RGS10 RGS9 RHOBTB3 RNMT RPAIN RPH3A RPL10 RPL10A RPL11 RPL12 RPL13 RPL13A RPL17 RPL18A RPL19 RPL22 RPL23A RPL26 RPL27 RPL28 RPL29 RPL3 RPL30 RPL32 RPL36 RPL36A RPL37A RPL39 RPL41 RPL5 RPL6 RPL7 RPL7A RPL8 RPL9 RPLP1 RPLP2 RPRM RPS11 RPS12 RPS13 RPS14 RPS15 RPS15A RPS17 RPS18 RPS19 RPS2 RPS21 RPS23 RPS24 RPS27 RPS27A RPS28 RPS29 RPS3 RPS3A RPS4X RPS5 RPS6 RPS6KA3 RPS7 RPS9 RTF1 S100A11 S100A13 SAMD11 SCD5 SCG3 SCN3B SDC2 SEMA3C SEMA5A SEMA6A SERPINE2 SFRP1 SH3GL2 SH3KBP1 SIPA1L2 SLC1A6 SLC24A3 SLC38A2 SLC4A7 SLC5A7 SLC8A1 SLFN5 SLIT2 SMC2 SNAP91 SNCA SOBP SOCS4 SOS1 SOX4 SPARCL1 SPOCK1 SPOCK3 SRPK2 SRRM2 SST SSTR2 ST6GAL2 ST8SIA3 ST8SIA4 STAC STC1 STMP1 SUB1 SUMO3 SV2C SYBU SYT1 SYT4 TAC1 TAFA2 TBX3 TCEAL4 TENM1 TENM4 TES TFAP2A TIMP1 TLE4 TMED3 TMEFF2 TMEM14A TMEM205 TMEM65 TMOD3 TMSB4X TMX4 TNNI1 TPD52 TPD52L1 TPM4 TPT1 TRIB2 TRIM67 TSC22D1 TSC22D3 UBE2T UBE2V2 UBL3 UTS2 VAT1L VIM VPS13C VPS50 VSNL1 VWC2 WARS1 WDR37 WNK3 YWHAQ ZFHX3 ZFP36L1 ZHX1 ZMAT4 ZMYM2 ZMYND8 ZNF503 ZNF608
Column: mmc6.xlsx-Iα-Gene

Paper: PMC13127150 (part 1 of 2)
